Paper: PMC11238548
Gene lists read by software from the paper's tables and supplementary files (Rummagene). Names were converted to human gene symbols, whatever the organism studied; row order is not kept.

Column: v1.xml-Table_II-Biomarker
Genes (21): CCL2 CCL20 CD4 CD86 CLDN10 CLDN12 CLDN5 FABP4 IL17A IL17F IL27 IL6 ITK JAK1 JAK2 JAK3 MX1 PDE4B S100A12 SCEL TGFB1
